Paper: PMC5858124
Gene lists read by software from the paper's tables and supplementary files (Rummagene). Names were converted to human gene symbols, whatever the organism studied; row order is not kept.

Column: fmed-05-00055.nxml--Gene
Caption: proteins, podocytes biology (mitochondria, nuclear transcription factors), and proximal tubule protein reabsorption pathways (Figure **1**)  Monogenic forms of nephrotic syndrome and proteinuriaSlit diaphragm relatedNPHS1NPHS2PLCE1CD2APTRPC6CRB2FAT1Actin cytoskeleton-related proteinsACTN4INF2MYO1EANLNARHGAP24ARHGDIAKANK1KANK2KANK4MitochondrialADCK4COQ2COQ6MTTL1PDSS2Glomerular basement membrane relatedLAMB2ITGA3ITGB4COL4A3COL4A4COL4A5Nuclear transcription factors and proteinsWT1LMX1BSMARCAL1WDR73LAGE3OSGEPTP53RKTPRKBNXF5NUP93NUP107NUP205XPO5Proximal tubule protein reabsorptionCUBNAMNLRP2OthersDGKEPTPROPMM2ALG1EXT1EMP2TTC21BNEIL1SCARB2ZMPSTE24SGPL1FOXP3
Genes (53): ACTN4, ALG1, AMN, ANLN, ARHGAP24, ARHGDIA, CD2AP, COL4A3, COL4A4, COL4A5, COQ2, COQ6, COQ8B, CRB2, CUBN, DGKE, EMP2, EXT1, FAT1, FOXP3, INF2, ITGA3, ITGB4, KANK1, KANK2, KANK4, LAGE3, LAMB2, LMX1B, LRP2, MYO1E, NEIL1, NPHS1, NPHS2, NUP107, NUP205, NUP93, OSGEP, PDSS2, PLCE1, PMM2, PTPRO, SCARB2, SGPL1, SMARCAL1, TP53RK, TPRKB, TRPC6, TTC21B, WDR73, WT1, XPO5, ZMPSTE24
